Gene lists read by software from the paper's tables and supplementary files (Rummagene). Names were converted to human gene symbols, whatever the organism studied; row order is not kept.

Genes (7): ATXN1, ATXN10, ATXN3, ATXN7, CACNA1A, TBP, TWNK
Column: v1.xml-TABLE_7-3-Disease

Paper: PMC7339377
